Paper: PMC5757873
Source: Rummagene, which extracts columns of genes from supplementary tables. Genes are given as human symbols even where the study used another organism, and not in the table's order.

Column: v1.xml-Tab_2-Gene
Genes (16): ADAM23, APC, CDH1, CDH13, CDKN2A, CXCL12, DAPK1, DCC, HACE1, HLTF, IRF8, MGMT, SEPTIN9, SERF1A, SLC5A8, VIM
